Paper: PMC9291564
Source: Rummagene, which extracts columns of genes from supplementary tables. Genes are given as human symbols even where the study used another organism, and not in the table's order.

Column: JTH-19-2974-s001.docx-0-Parent_gene
Caption: taking the natural logarithm of the odds ratios reported in the derivation study (Table **S1**)  Table S1‐S8  Click here for additional data file
Genes (5): ABO, F5, FGG, F11, F2
